Source: Rummagene, which extracts columns of genes from supplementary tables. Genes are given as human symbols even where the study used another organism, and not in the table's order.

Genes (417): ABCC1 ABCC2 ABCF2 ABHD14B ADAM19 ADARB1 ADRA1D AGO2 AGO3 AHCY AJUBA ALDH18A1 ALG3 AMER1 AMMECR1 ANAPC2 ANGPTL4 ANKRD10 ANKRD13B ANKRD13C ANKRD46 APH1A ARFIP1 ARHGDIA ARL4D ARRDC3 ARSJ ASAP1 ASAP2 ATG12 ATG4D ATG9A ATP13A2 ATP6V0A1 ATP9A ATPAF1 B3GNT2 B3GNT5 BAHCC1 BANF1 BCL10 BLMH BOD1 BTBD2 BTN3A2 BTN3A3 BUB3 C10orf90 C11orf24 C14orf132 C1D C6orf120 CAB39 CALU CARM1 CASTOR2 CBX6 CC2D1A CCBE1 CCDC68 CCNC CCND3 CCNK CD274 CDC25B CDCP1 CDKN1B CEP170 CHFR CHMP5 CHST2 CITED2 CLDN1 CLK1 CNOT7 COASY COL27A1 CPEB4 CREB3L2 CREBL2 CRK CSF1 CTSD CYB5R3 CYBC1 CYRIB DAG1 DAP DCAF7 DDA1 DDIT3 DDR1 DDX10 DDX39A DDX3X DENND4B DESI1 DHCR24 DNAJA1 DNAJB9 DNAJC3 DNMT3B DUS1L DVL3 DYRK2 EEA1 EIF4EBP2 ELOA EPHX1 ERF ESYT2 ETV4 EYA1 F3 FAM107B FAM167A FAM217B FBXL12 FEM1B FGD1 FGD4 FOXK2 FRMD6 FURIN FXR2 G3BP2 GABPA GALNS GALNT11 GARRE1 GCNT2 GCOM1 GDF11 GEM GOPC GPCPD1 GPI GRB10 GRK2 GYS1 H1-10 HIPK2 HIPK3 HMBOX1 HMGA2 HS6ST1 HSD17B10 HYCC2 IL11 IL6 INO80E ISOC1 ITGBL1 ITPRID2 JADE2 JAG1 KATNAL1 KBTBD8 KCTD9 KDM3A KHNYN KIAA0930 KLC2 KLF2 KLF9 KLHL15 KLHL24 KLHL28 KLHL42 KRT6A KRT75 KRT8 KXD1 LARP6 LHFPL2 LPCAT3 LRP8 LRRC58 LURAP1L LYSMD3 LZTFL1 MAF1 MAGEA12 MAP3K3 MAPKAP1 MB21D2 MBD6 MBTPS1 MCFD2 MCL1 MCM5 MDM2 MED16 MED24 MEN1 MET MICB MIDN MLLT1 MLLT6 MMACHC MSRB3 MTA1 MTF2 MTR MYBL2 NACC1 NCR3LG1 NCS1 NF2 NGRN NKIRAS1 NOMO1 NPTX1 NPTX2 NRAS NRBF2 NRM NTN4 NUP50 OPN3 OTUD1 P3H2 PACS1 PAK4 PALS1 PAQR4 PARD6B PCBP1 PCOLCE PCYOX1L PDIA4 PEG10 PELI2 PFDN4 PGD PGM2L1 PIP4K2A PIP5K1C PLAG1 PLAGL2 PLOD1 PLS3 PLSCR4 PLXNA1 PML PNRC2 POFUT2 POLR2A POLR2M POMK PPARD PPARGC1B PPDPF PPP1CC PPP1R15A PPP2R1B PPP4R2 PPP4R3B PRAF2 PRICKLE3 PRR14 PSKH1 PTCH1 PTPMT1 PTPN1 PXYLP1 PYGO2 QKI R3HDM4 RAB40C RAD54L2 RAI14 RALGPS2 RARG RB1CC1 RBPJ RCC2 RCHY1 RFK RGS17 RHOB RIF1 RIN3 RIT1 RND3 RNPEPL1 RPLP1 RSL24D1 RTCB S100A10 S100A11 S1PR1 SAMD1 SAMD10 SARM1 SARS1 SBNO1 SCAMP4 SCARB1 SCD SECTM1 SEL1L SEMA6D SERINC2 SFMBT1 SGK1 SH3GL1 SLC19A1 SLC25A16 SLC29A2 SLC2A3 SLC35A4 SLC35C1 SLC35D4 SLC36A1 SLC38A12 SLC43A2 SLC45A4 SLC46A3 SLC6A6 SLC6A8 SLC6A9 SLC7A2 SLK SMAP1 SMAP2 SNAPC1 SOCS3 SOCS5 SOCS7 SPATA2 SPHK2 SPIRE1 SPRED1 SPRING1 SREBF2 SRGN SRM SS18L1 STAG2 STK17A STMN1 STX12 SYNGAP1 SYNPO SZRD1 TADA2B TAPT1 TBC1D16 TBC1D23 TBL1XR1 TEAD4 TECR TGFB1 TGFBI THAP1 THBS1 THRA TICRR TIMP1 TMEM120B TMEM143 TMEM184B TMEM222 TMEM65 TNFRSF21 TNIP1 TOMM20 TOR1B TP63 TRAPPC1 TRAPPC2 TRDMT1 TRIM58 TSC22D2 TSEN15 TSKU TTL TTYH3 TULP4 TYK2 U2SURP UBE2G1 UBL7 UBN1 UGCG UNC119B USF2 VEGFB VGLL4 VLDLR VSIR WBP2 WDR1 WEE1 WSB1 WSCD1 WWTR1 YOD1 YPEL5 ZBTB10 ZBTB16 ZBTB18 ZC3H12A ZC3H3 ZCCHC2 ZCCHC3 ZNF12 ZNF264 ZNF451 ZNF526 ZNF652 ZNF689 ZNF805 ZNFX1 ZNHIT6
Column: 13058_2023_1716_MOESM3_ESM.xlsx-results_SUM_mir4649_sig_df_ann-ensembl_gene_id
Caption: transcriptome analysis of SUM159 cells transiently transfected with the miR-4649-5p mimic. The analysis revealed 4**3**  Additional file 3. RNA-seq Data

Genes (425): ABCC1 ABCC2 ABCF2 ABHD14B ADAM19 ADARB1 ADRA1D AGO2 AGO3 AHCY AJUBA ALDH18A1 ALG3 AMER1 AMMECR1 ANAPC2 ANGPTL4 ANKRD10 ANKRD13B ANKRD13C ANKRD46 APH1A ARFIP1 ARHGDIA ARL4D ARRDC3 ARSJ ASAP1 ASAP2 ATG12 ATG4D ATG9A ATP13A2 ATP6V0A1 ATP9A ATPAF1 B3GNT2 B3GNT5 BAHCC1 BANF1 BCL10 BLMH BOD1 BTBD2 BTN3A2 BTN3A3 BUB3 C10orf90 C11orf24 C14orf132 C1D C6orf120 CAB39 CALU CARM1 CASTOR2 CBX6 CC2D1A CCBE1 CCDC68 CCNC CCND3 CCNK CD274 CDC25B CDCP1 CDKN1B CEP170 CHFR CHMP5 CHST2 CITED2 CLDN1 CLK1 CNOT7 COASY COL27A1 CPEB4 CREB3L2 CREBL2 CRK CSF1 CTSD CYB5R3 CYBC1 CYRIB DAG1 DAP DCAF7 DDA1 DDIT3 DDR1 DDX10 DDX39A DDX3X DENND4B DESI1 DHCR24 DNAJA1 DNAJB9 DNAJC3 DNMT3B DUS1L DVL3 DYRK2 EEA1 EIF4EBP2 ELOA EPHX1 ERF ESYT2 ETV4 EYA1 F3 FAM107B FAM167A FAM217B FBXL12 FEM1B FGD1 FGD4 FOXK2 FRMD6 FURIN FXR2 G3BP2 GABPA GALNS GALNT11 GARRE1 GCNT2 GCOM1 GDF11 GEM GOPC GPCPD1 GPI GRB10 GRK2 GYS1 H1-10 HIPK2 HIPK3 HMBOX1 HMGA2 HS6ST1 HSD17B10 HYCC2 IL11 IL6 INO80E ISOC1 ITGBL1 ITPRID2 JADE2 JAG1 KATNAL1 KBTBD8 KCTD9 KDM3A KHNYN KIAA0930 KLC2 KLF2 KLF9 KLHL15 KLHL24 KLHL28 KLHL42 KRT6A KRT75 KRT8 KXD1 LARP6 LHFPL2 LPCAT3 LRP8 LRRC58 LURAP1L LYSMD3 LZTFL1 MAF1 MAGEA12 MAP3K3 MAPKAP1 MB21D2 MBD6 MBTPS1 MCFD2 MCL1 MCM5 MDM2 MED16 MED24 MEN1 MET MICB MIDN MLLT1 MLLT6 MMACHC MSRB3 MT-ATP6 MT-ND1 MT-ND2 MT-ND4 MT-ND4L MT-ND5 MT-ND6 MTA1 MTF2 MTR MYBL2 NACC1 NCR3LG1 NCS1 NF2 NGRN NKIRAS1 NOMO1 NOMO2 NPTX1 NPTX2 NRAS NRBF2 NRM NTN4 NUP50 OPN3 OTUD1 P3H2 PACS1 PAK4 PALS1 PAQR4 PARD6B PCBP1 PCOLCE PCYOX1L PDIA4 PEG10 PELI2 PFDN4 PGD PGM2L1 PIP4K2A PIP5K1C PLAG1 PLAGL2 PLOD1 PLS3 PLSCR4 PLXNA1 PML PNRC2 POFUT2 POLR2A POLR2M POMK PPARD PPARGC1B PPDPF PPP1CC PPP1R15A PPP2R1B PPP4R2 PPP4R3B PRAF2 PRICKLE3 PRR14 PSKH1 PTCH1 PTPMT1 PTPN1 PXYLP1 PYGO2 QKI R3HDM4 RAB40C RAD54L2 RAI14 RALGPS2 RARG RB1CC1 RBPJ RCC2 RCHY1 RFK RGS17 RHOB RIF1 RIN3 RIT1 RND3 RNPEPL1 RPLP1 RSL24D1 RTCB S100A10 S100A11 S1PR1 SAMD1 SAMD10 SARM1 SARS1 SBNO1 SCAMP4 SCARB1 SCD SECTM1 SEL1L SEMA6D SERINC2 SFMBT1 SGK1 SH3GL1 SLC19A1 SLC25A16 SLC29A2 SLC2A3 SLC35A4 SLC35C1 SLC35D4 SLC36A1 SLC38A12 SLC43A2 SLC45A4 SLC46A3 SLC6A6 SLC6A8 SLC6A9 SLC7A2 SLK SMAP1 SMAP2 SNAPC1 SOCS3 SOCS5 SOCS7 SPATA2 SPHK2 SPIRE1 SPRED1 SPRING1 SREBF2 SRGN SRM SS18L1 STAG2 STK17A STMN1 STX12 SYNGAP1 SYNPO SZRD1 TADA2B TAPT1 TBC1D16 TBC1D23 TBL1XR1 TEAD4 TECR TGFB1 TGFBI THAP1 THBS1 THRA TICRR TIMP1 TMEM120B TMEM143 TMEM184B TMEM222 TMEM65 TNFRSF21 TNIP1 TOMM20 TOR1B TP63 TRAPPC1 TRAPPC2 TRDMT1 TRIM58 TSC22D2 TSEN15 TSKU TTL TTYH3 TULP4 TYK2 U2SURP UBE2G1 UBL7 UBN1 UGCG UNC119B USF2 VEGFB VGLL4 VLDLR VSIR WBP2 WDR1 WEE1 WSB1 WSCD1 WWTR1 YOD1 YPEL5 ZBTB10 ZBTB16 ZBTB18 ZC3H12A ZC3H3 ZCCHC2 ZCCHC3 ZNF12 ZNF264 ZNF451 ZNF526 ZNF652 ZNF689 ZNF805 ZNFX1 ZNHIT6
Column: 13058_2023_1716_MOESM3_ESM.xlsx-results_SUM_mir4649_sig_df_ann-external_gene_name
Caption: transcriptome analysis of SUM159 cells transiently transfected with the miR-4649-5p mimic. The analysis revealed 4**3**  Additional file 3. RNA-seq Data

Paper: PMC10559525
